Paper: PMC7590248
Gene lists read by software from the paper's tables and supplementary files (Rummagene). Names were converted to human gene symbols, whatever the organism studied; row order is not kept.

Column: 13073_2020_Article_790.nxml--Unnamed_13
Caption: signals in the HLA region, which were detected for all EBV antigens (EA-D, EBNA, p**1**)  Lead genome-wide significant variants (P < 5.0 × 10−8) for continuous antibody response phenotypes for antigens with at least 20% seroprevalenceTSBP1MTCO3P1MED12LPPIAP9HLA-DQB1RP5-1136G2.1HLA-DQA1FUT2LOC339862
Genes (5): FUT2 HLA-DQA1 HLA-DQB1 MED12L TSBP1
